Paper: PMC9716081
Gene lists read by software from the paper's tables and supplementary files (Rummagene). Names were converted to human gene symbols, whatever the organism studied; row order is not kept.

Column: fgene-13-1049786.nxml--Name
Caption: is verified in the database GSE1297. The top 10 hub genes are shown in **Table 3**  Hub genesMAPTAP2M1ATP6V0CSNCAATP6V1G2ATP2B3TTNLMO7SYNE1AHNAK
Genes (10): TTN ATP6V0C ATP6V1G2 AHNAK LMO7 MAPT SNCA ATP2B3 SYNE1 AP2M1
